Paper: PMC13794564 (part 1 of 3)
Source: Rummagene, which extracts columns of genes from supplementary tables. Genes are given as human symbols even where the study used another organism, and not in the table's order.

Column: 12885_2026_16824_MOESM1_ESM.xlsx-Table_S2_Ishikawa-ctr-vs-Ishik-Table_S2_DEGs_between_control_and_CuCl2-treated_groups_in_Ishikawa_cells
Genes (2264): MSRB2, CITED2, STARD13, GSDMD, FAHD2B, KLHL17, HMGCL, JUNB, ENTPD3, PHF24, PDE4A, RIMS3, BAG3, ETV4, FBXO2, LYNX1, TLE2, PCDHGC4, RPS6KC1, PCDH8, DDIT4, RGS7BP, ABCG4, DIXDC1, STK17A, CRIPT, NPW, CXorf51A, WDR31, IL17RD, SOWAHA, DALRD3, PLCXD2, NOXA1, PDZD2, ELOA2, TRIM71, DGKB, IER5L, PODXL2, HAUS8, H2AC18, CXCR4, FBXL16, CSPG5, ZEB1, TMPRSS11F, IL27RA, SAMD14, GBP5, ARHGDIB, KREMEN2, SDHAF4, CEACAM20, CPNE7, LRRC15, MAOB, MACROH2A2, BNIP3, DACH1, SLC22A31, FDXACB1, ZNF462, ZNF704, SEMA4G, CRYAA, FDXR, ZNF608, SCD, DLGAP2, ACBD4, PGF, DISP1, RIN1, TMEM187, ADAMTS15, KDF1, GALNT6, FAM20C, BTN3A2, SCUBE1, TWIST2, HOXD11, CHPF, RNASE4, NPPB, ZNF253, EFHD2, UHRF1, LTN1, MMP25, THBS1, ACTG2, MYB, RDH12, EGR4, SH3PXD2B, COX6B2, HS6ST1, KCNJ8, AFAP1L1, GRAMD4, FAM227B, ZCCHC12, PPFIA4, ZNF30, SLC2A4RG, HTR2B, RAI2, EFHC2, MAGEA1, SPRY1, ADRA2C, TMEM236, GNG7, ZNF114, KIF18B, ZNF789, STAT5A, ITIH5, PSMC4, LY75, PIK3R2, HSPA6, PALM3, IGF2, ZFC3H1, E2F6, TUBA4A, OTOG, ZNF287, LOC122539214, A2ML1, KIAA0319, RTN4RL1, MEGF8, KNSTRN, GAS6, DKK3, SMARCD2, PRXL2B, DNAJB6, NPIPB6, POU2F2, TBC1D24, MYRF, B4GALNT1, NDRG1, PLD2, EHHADH, WT1, PCDHB6, CRACR2A, PKN3, MAPK4, CKAP2, ABHD5, BARX1, USP17L30, KBTBD8, ZFAND5, PRPF40B, SBDS, SEMA4F, RBP4, HEMK1, CHST6, FZD7, TIPE1, ARL6IP5, NRROS, IQCH, NID2, MFSD6, ZNF135, KIAA0513, ZFAND3, ANKRD34B, PDLIM4, PABPC4L, TPCN1, FZD4, PTGS1, CITED4, LNP1, BLZF1, SMARCA1, CASP4, FRMD4B, TGM2, ZSCAN31, PZP, RAB3A, FHOD3, RNF157, HAP1, PPM1J, FNDC4, NPTXR, BRF2, COL6A2, MBD1, MFHAS1, CDKN2C, ALS2CL, RYR2, EXOC8, CHRDL1, ACTR1B, C17orf58, LIMD2, GRAMD2A, CPAMD8, SBK1, RUNX3, SENP5, RIPPLY3, YDJC, MKRN3, FASN, SLU7, SSC4D, NEFH, IL32, ZNF622, H6PD, SP140L, NCAPD2, CALCB, USP13, PIF1, ANTXR2, SOST, GALNT5, RNF135, NID1, EMX2, MED31, SMPDL3B, H1-10, TTLL3, UTP11, UGT3A1, BORA, CGNL1, MGAT4A, ESRRB, NIBAN1, MMP10, CPA4, SPMIP1, FBXO4, MME, HSPA1A, MVB12B, C3orf70, IKZF4, CYB5R1, TMEM74, KREMEN1, ZNF853, TLCD5, CRYL1, BTN3A1, APLF, EN2, NPAS3, OBSCN, VCX3B, ACSL5, CNTRL, SPATA12, ST8SIA1, ENTREP3, ADCY7, TNFAIP8, EVL, ARHGAP25, PALD1, ALDH1L1, GPRASP2, ATF3, CALD1, RNF122, GRTP1, RILPL1, PRSS8, ZNF331, PCDHB11, B4GAT1, PCDH18, IFRD1, PLEKHG4B, IRF2BPL, GOLGA8R, TM2D2, SOX12, REEP2, MLLT3, PRSS2, FAIM2, DFFB, LGI2, UBXN8, ZC3H6, ZNF84, HMGB2, LRRC3, TRMO, NEURL1B, ME1, ITPKC, ACOT11, RHBDL2, PHTF1, ARPC4-TTLL3, NFKB2, SNAP25, TRADD, HOXB13, KCNJ5, SLC34A2, TIMP3, NKX3-1, PCED1A, EGF, GNB3, STX12, ARL14, TFPI2, CNN1, ARHGAP42, BHLHA15, SNED1, DDR1, HAND2, ZRANB2, CBX7, ABTB3, CCNB1, FERMT1, FLT1, PTGR2, ZGRF1, CISH, OR56A3, TUFT1, SLC16A2, GM2A, IRAG1, CLIC6, CCDC3, LRRC45, LIPT2, SDK1, DHRS13, EPHA6, GAS2L1, SLC35F1, MPST, USP17L1, RHOBTB1, BAALC, ETV3, TMEM119, ARMCX5-GPRASP2, SLC7A11, ATXN1, RNF128, NEXN, FBLN2, EDIL3, ZNF775, ADAMTS7, MFAP2, ZNF408, SRRM4, LZTS2, LEF1, RPUSD3, NDRG2, OSBPL5, TRPM6, ADD2, PMAIP1, SOX18, WNT3A, ARSJ, APOBEC3C, FAF2, ACTR3B, ADRA2B, PKIA, UNG, PRPS2, PSMC2, DACH2, WASF3, TEX15, ZFPM1, PITX2, MAP1B, ZNF296, PCDHB8, SKA1, GLIPR2, FBXO17, CHRM3, EGFL7, MAML3, RAPGEF5, ST3GAL6, USP17L26, BMP1, PCCA, ARL6IP1, TXNRD1, FGF19, AP3B2, NRIP3, AK7, CENPA, FLNC, LRP4, SOX17, TIMP4, LINGO1, TVP23A, TSPYL2, FABP3, ATP6V1D, VWA2, PRSS1, SLC2A4, GPM6B, SLC16A3, DAPP1, DUSP8, SH3GL3, MARCKSL1, TMEM35B, OSER1, TMEM40, TAGLN, FBXO6, EXPH5, CAND2, C1orf116, IGF1R, CXCR2, GBP3, ALDH1A3, DTX4, MYBPC1, ZIC2, TAL1, NPLOC4, HS6ST2, PACSIN3, MYL9, MAFB, FOXF2, GCNT3, DNAJA4, BTBD2, CAPN5, BPIFB4, ABCC6, MAPK10, VPS33B, OLFML2A, THRA, IL31RA, PXMP4, F13B, ZBTB43, PLB1, ASAP3, TMEFF1, CRYAB, C11orf96, ZNF165, SGIP1, ACVR2B, EGR3, RALB, SOBP, MBLAC2, SNTB1, NCKAP5, MMP15, SH3PXD2A, TGIF2, MAGOH, CYP27A1, DPH3, USP17L3, SNIP1, HRK, KANK3, DLL3, NPAS2, TMEM177, BAIAP3, PDE5A, SOWAHB, PIGQ, ANKRD46, CFAP53, TUBB8B, ZNF395, EFNA3, TSC22D3, TMC6, SORBS3, CENPU, PPFIA3, MAST3, TENT5B, ZDHHC24, POFUT4, HLF, HOXA13, GPR162, TAMALIN, BPIFB2, SESN2, VSIG10, EMID1, SLC16A13, PCDHGC3, ANKRD45, ZNF792, NEK6, RNASE9, PAQR8, TXNL1, IL11, FBN3, PSMD14, MMP1, HOXA10, SEMA6B, OSCP1, SPINK5, GARIN1A, LRRC8C, RUMY2, CUZD1, LEPR, TXNL4B, CMTM7, DAP3, CYP4F2, KLF9, TNS2, TNFSF11, KANK2, TRIM43, PCDHGB2, CTSF, LRRTM4, AMOTL1, ZNF174, WNT8B, USP17L15, ISG15, SLC16A14, FLVCR2, GDF10, NKD1, FCGRT, PHEX, LRIG1, ZNF627, SMIM10L2B, TAF13, FUOM, NAV1, BLOC1S2, TMED8, INS-IGF2, NIPSNAP3B, DDAH2, ST6GALNAC2, CERS1, MLLT6, DLL1, TM7SF2, SELENOH, PCYT1B, HAS3, ARHGEF16, CDKN1B, BEND6, DUSP5, DUSP1, EAF1, AFF2, PLCD1, MARVELD1, PRR36, PADI3, ZC4H2, LRRC23, USP17L29, SLCO2A1, TMEM129, PIGZ, VMP1, COL12A1, C5, RAP1GAP, PPP1R15A, SRL, TNFSF12, PCDHGB7, LRRC56, C1S, TMEM217B, PNPLA8, LDHD, ANO5, KAT14, SLC47A1, LRTOMT, MSI1, SLC30A1, GOLM1, PRR11, FOXQ1, HHIPL1, MAGEE1, RNF223, COL8A2, TRIL, CCDC8, IL36RN, ERICH5, COL23A1, TNXB, TCF7, DMBT1, MLLT11, GTSE1, EDNRA, KIT, ZSCAN5B, CDH6, UPK1B, SNX33, NPC1, SEMA4C, BATF3, SLC15A1, NPAS4, GRIP1, GCM1, GPAT3, SLC7A2, MTSS1, SCEL, RBBP8NL, SYT11, CCR4, PAM, TEAD2, STARD9, PIGA, ACP3, USP17L7, PIK3C3, ZNF892, SELENON, ELL2, ABLIM2, FHIP2B, DIPK1B, CDK1, LRRCC1, ITPRIPL1, NT5C, BLVRA, RAB26, HCLS1, ABHD4, PSMD2, DEDD2, ZNF214, MAFA, ELOVL5, H2BC15, TP53I11, CCDC190, ABHD1, S1PR2, PFKFB4, S100A1, PRR15L, FGF2, RGS14, GRAMD1A, TLR6, NUDT6, SREBF1, SLC16A9, CCL26, ZNF32, GALNT12, CNR1, LRRC24, SLC23A2, SLC43A1, SLC45A4, CHST9, SPAG9, ZNF423, ENDOD1, CLIP2, FBF1, ZNF467, TNFRSF18, MUC5B, GHITM, MTNR1A, HUNK, LINGO3, KRCC1, COL21A1, BLNK, RHOU, GALNT9, ARRDC4, SLC2A13, PI15, PSMD1, SUSD3, GPR75, DDTL, COL15A1, ARPIN, MR1, BSCL2, CCNF, PCSK4, RND2, CLCF1, CYS1, GFRA3, MARCHF2, ATOSA, EOMES, AKR1C1, NPNT, ADCY1, PLPPR4, RORC, SNCG, ANK2, PRTG, TTLL1, NPPC, PCDHGA4, ZNF891, PLA2G3, MANBA, ZNF385B, CDON, FHIT, PIK3C2B, IGSF23, SLC27A5, IL17RE, CFHR3, RASA4B, TYMS, SLC10A4, MCF2L, CARF, TPSD1, NUDT11, CRYBG1, COL24A1, EBF4, KCNRG, CRMP1, MELTF, IL7R, BICC1, P3H2, F2R, LMNTD1, KLHL22, HYDIN, GABARAPL1, SPATA31G1, MPP2, GVQW3, TUBB2A, MAP1A, MLYCD, XIRP1, PSME4, SELENOK, LPP, PCDHB15, IGSF3, AKAP1, PPM1F, MT1G, CELSR1, RND3, KCNMB4, ZNF547, MAP2, SEPSECS, SH3TC2, CCDC187, GPC2, GDAP2, DNAJB9, TCF7L1, PLCL1, CCDC88C, ANO1, ATP8B2, SLC17A8, SOSTDC1, SLC25A42, PLA2R1, ZNF703, TUB, FKBP7, WIPF1, CSRNP3, HTRA1, GPR20, ANGEL1, TRIB2, EXTL2, BCORL1, VWF, ASB13, FGFR4, MRC2, CDC42EP5, KDM4D, PSMD6, NR4A1, COL27A1, LRRC8A, MBNL3, NUDT22, MAFF, MED6, C1orf210, RTL5, KCNK6, ZNF25, TMEM208, SH3BP1, NFATC4, FAM86B1, ACTA2, PPP2R3B, COLGALT1, CCN2, SLC30A10, STEAP1, SLC6A20, ISM2, NXPH4, TESMIN, TMEM278, DUSP2, LRRC2, BMP3, RAB11FIP4, H3C10, PRDM7, ADAM33, DZIP1, CTSD, RTN4R, POLI, TSPAN7, CA11, MYC, NFE2, TMEM217, RTCA, SPX, DYNC1I1, GPSM2, RASL11B, HPS3, SIX1, MPI, GYG2, CWC25, ORAI2, CTTNBP2, TUT7, SDE2, ANKRD16, GADD45A, FBXW10, IFITM1, RGS4, STYK1, UGT3A2, TRPV4, FOXA3, ZFP36, ENAM, PRR20G, KCNAB2, BLVRB, PTGR3, FSD2, RASD1, ROR2, MYCL, DNAI4, CARD10, CARD11, ISYNA1, MOSPD3, TMTC1, N4BP2L1, TSPOAP1, SLC38A10, TAF1L, TMT1B, POMP, USP17L27, PXYLP1, ZC3H12A, PPP1R13B, GP1BA, SERPINB9, PPIL6, TNFRSF19, SAMD5, TTLL7, APH1B, ADGRD1, RNF144A, MCIDAS, JAK3, SLCO4C1, RWDD2A, CLU, SLC29A4, SFXN5, DENND1C, FBXL4, ARL15, SPIRE2, GPX1, CLDND1, KCNE3, MAP6D1, TNFSF18, GLS2, NR4A3, GAS2L3, TSPAN5, ART5, CCDC106, TMPRSS11B, ATP1B2, OLIG2, LAMA5, ZNF580, SOX8, ATP11A, ARSK, C1orf115, RASL12, HSP90AA1, RFPL1, S1PR5, ARID3A, TMSB15A, ACE2, ADGRE5, TCAF2, GNB4, ZNF599, LY9, DENND10, RGS2, SLC6A8, PAX6, MIMS2, MPPED1, SLC39A10, USP2, H2BC12, QSOX1, ZNF610, TRIM69, EDN1, UNC5B, NEIL2, CDK20, NMI, TREML4, UFD1, CEP68, ANO8, EID3, PLK1, TMEM51, COL26A1, HSD17B8, PAOX, FOSL2, MMACHC, TMEM179, GPRIN3, BEND5, SPAG5, DNAAF3, ZNF430, FCHO1, ERICH1, UACA, FBXO30, KCTD14, TBX2, ADAMTS19, PPOX, L1CAM, IL13RA2, DDIAS, VWDE, ADAMTS18, IL17RC, UBL3, RNF150, AFP, COX18, FGD6, MMP14, A4GALT, TPM1, FGF1, CCK, UPP1, NINJ2, USP17L22, ARHGEF19, CYP19A1, ACY1, SPANXN1, EVC, ADGRB1, PPARGC1B, MEX3A, PGGHG, GOLGA6C, GJA1, JMJD7-PLA2G4B, ZNF385A, PSRC1, EEF1AKMT2, IYD, ZDHHC19, DENND6B, INSM1, IDH2, FAM241B, VPS37D, ZNF669, ASMTL, PRLR, CSTA, TMEM132A, XKR8, DEPDC1B, DPP7, VCAN, NECTIN1, CNTN5, MBOAT4, GCHFR, ZSWIM6, PCDHGB3, FKBP10, BRD3, TBC1D15, PLK5, CELF2, PPARA, FBLN7, MSX1, PRSS12, PNPLA3, HPN, SCN3B, COMTD1, P3R3URF-PIK3R3, PPP1R37, RNF125, DUSP13A, GABRG1, OCEL1, NGEF, ITGAM, IL15, MAPT, SALL4, HES1, INSIG1, CFAP65, NDNF, FAM89A, GPR63, SOX13, CFD, TPSG1, RCOR2, DNAJB1, CAMKV, EMP2, FAM3D, SDC3, ZNF726, MYMX, PTGFRN, ZFHX2, PSMD12, NXF2, DNAJA1, LRFN1, FAM153A, FAM47E, TMEM92, NECAB2, IGDCC4, TLR5, BICDL2, HID1, TMEM150C, PIK3R5, METRN, STK32B, SERGEF, IGHMBP2, SACK1E, NREP, TEX13C, PGAP4, DAZL, BACE1, PODXL, LTBP3, FBXO36, RGPD1, ACTA1, SMIM38, ZBTB49, TES, CDCA5, THSD7A, ZFAND2A, APBB1, CFAP47, TTC12, TLR10, UCHL1, TEX19, NAGLU, TMEM121B, PPP1R1B, TNF, EFNA4, PCOLCE2, CYP2U1, PLEKHG6, C4orf54, YJEFN3, ANGPTL4, USP17L25, USP17L24, MST1, LENG9, HOMER3, FAT2, CDKN3, XYLT2, ENTPD2, RAC3, TEKT2, EPHB6, SOCS2, SPRY2, ERVMER34-1, MKX, SLC38A3, CFAP91, GPX3, FER1L6, ITK, TNFSF9, MXD3, NPIPA2, TRERF1, EPHB3, INPP5D, PLD6, TOP1MT, FAAP20, OVOL1, ZNF709, ANKRD1, SORCS2, MAFG, RB1CC1, SYNGAP1, SMKR1, DOCK6, SLC51A, RHOV, PITPNC1, FNDC5, TNFRSF12A, HOXD9, GSTT2B, RAET1L, PAK3, RUSF1, CA9, HSH2D, SLC27A1, KCNJ12, DCLK3, VWA7, CLN8, EVA1B, ST6GALNAC6, NAT2, TMEM276, SMOC2, NEFM, RAB27B, FBXW9, TJP3, PHLDA3, CFAP263, SRSF12, SLC8A2, TRMT9B, DDX60L, SYN3, CYLD, FBN2, ZNF607, EEPD1, CDC25B, SIGMAR1, GBP2, CAPS, DNAJC25-GNG10, RIOK3, DNAH7, PROM2, PLEKHO2, KLHL21, GPM6A, TMEM25, STAC2, TXNIP, TROAP, ELL3, ESYT3, E2F8, CARD6, PRKX, DDA1, TFEC, TUBB3, GBP1, TMEM132B, CYP4F11, NEK3, DENND2B, TRPV3, PPM1M, LMNA, VASH2, ARG2, JAKMIP3, HACL2, ZNF783, HCN2, ADAM32, SLC1A1, AS3MT, IFT38, CD38, GPX2, CREBRF, C2orf15, RBM48, VWA1, ITM2A, F12, LIN54, GPR156, STRADB, IL20RA, ZNF880, KIAA1549, SEMA3G, ARHGAP28, GARNL3, CCDC28B, SMIM10L2A, CHST3, FAT3, SLC5A11, ATAD3C, LRFN3, GGT6, EDARADD, VSNL1, MOB3B, TNFRSF25, LAMTOR3, TSHZ1, PTH2R, NCF2, LAMB3, CAMK1D, SEMA3D, MT1F, RAG1, PCOLCE, IFI6, PSMB7, DCTN4, CCDC136, NSMF, UBXN10, GPRC5B, TSPYL4, FYB2, HYKK, TFF3, SLC4A3, HAGHL, IRAG2, NALF2, ST6GALNAC3, STARD8, PEX10, PALM, PIDD1, GLIPR1, COL4A4, IFI27, BIRC3, GPR50, ZNF70, ESPL1, KRT80, AEBP1, KCNJ3, MEOX1, RNASET2, SAPCD2, SIX2, TMEM121, ERMARD, PKN1, SYNJ1, ANKLE1, TMEM223, FRS3, HTR2C, NUP210, CTXN1, CHST2, KIF20A, LMOD1, SERPINE2, FTL, LRP1B, CLSTN3, KCNN3, MED10, CENPF, DBP, SPMIP5, SIAE, ALDH8A1, RAB42, SCN5A, PRPH2, CNN3, CYP2J2, CIB2, GAREM2, SYNE1, SUN2, MTMR14, WNT2, GADD45B, NME4, PTMS, PIK3CD, GRIK2, MAP1LC3B, PDK2, FN3K, B3GALT4, LGSN, VGLL1, DSC3, FREM2, OXLD1, ELN, BTBD8, UNC13D, COL4A2, HSPA1B, KHK, ACSL4, CSRNP1, GPR160, FMR1NB, SLC25A43, TGM5, NFAM1, ANGPTL2, GNA14, OSTN, MAP4K2, VPS4B, ACSBG1, CYP4F3, DLGAP1, LRP1, RNF26, TRAF5, TIPE3, PINLYP, ECHDC3, CHORDC1, TMTC4, RFFL, TRAF1, ANG, SLFN5, PLEKHG5, H2BC21, TXNRD3, CAV1, BCAS2, SPATA6, MPZ, ILDR1, TRAPPC2B, FAM86B2, NAPRT, APCDD1, ADAMTS1, KCNQ3, NIPSNAP1, ZNF524, ADAM11, DDIT3, NIPSNAP2, ENPP5, KCNK3, PAPPA2, AKAP7, CGREF1, TSTD1, AOX1, ELOVL2, SSX1, GMEB1, GSDME, NABP1, NOCT, ADAM23, RIN3, TMEM42, OLFM4, FZD2, CDCA7, SIRT3, CHD9NB, SMO, BHLHE40, MAP3K14, PLA2G4C, HCFC1R1, CCNI2, RECK, PEAR1, PPP2R3C, CHST14, PFDN4, SORL1, PI4K2A, LOC728743, FRMD1, OBSL1, NLRC3, COTL1, NSG1, ZC3H11D, NLRP1, HCFC2, OLFM2, VANGL2, GALR2, SLC44A3, H1-0, DNASE1L1, TNFAIP3, RASGEF1C, S100A9, SLC66A3, TAX1BP1, ORAI3, ARHGDIG, ACTC1, IGFBP3, ITGA4, FOXJ2, UBR3, HKDC1, CTH, LTBP4, RFPL4A, ZNF629, ARL14EPL, FBXL7, DDIT4L, TBC1D4, KLF15, PADI2, EFCAB3, SCO2, FHL2, SLITRK5, PLAA, HSPA1L, GPR161, ABHD6, KIF15, EFEMP2, VSTM5, RINL, KHDC4, TTC1, MLC1, SAMD4A, LMNB1, FLRT3, EDA, HOXA7, RBPMS2, ITM2C, ITGA2B, GPR153, IL18, PPP1R35, DEF6, CCN1, SLCO2B1, ATP6V0A4, RASGRP1, CLK1, AKR1C2, B4GALNT3, SMIM3, THBS3, DISC1, UBR1, MAOA, HOXD13, MXD1, CRY2, NLGN1, TBR1, VAX2, C2CD4C, IFIT1, ALDOC, RUMY3, ITGA6, TIGD5, PSTPIP2, RELN, SRPX, AKAP5, MYCN, SLC46A1, TRIM16, DECR2, CTNND2, GLMP, NPTX1, REEP6, IGSF10, OSGIN1, PDE8B, GPR157, FBXO27, PCSK9, RET, SYT17, NFIA, CNTN1, DUSP9, DLGAP5, AP5Z1, CAMSAP2, SIPA1, LY6E, SERPINA7, MPV17L, SPAG4, CHSY3, DEPTOR, NHS, SPEF2, FLYWCH1, PCDHB10, ZBTB20, FGFR1, PLXNA4, PWWP2B, SLC39A4, NAT14, BMP8B, CAPG, TPSB2, IPPK, PDLIM5, SRXN1, PIAS3, ATP1A2, DOC2B, EFHD1, SLC20A1, GASK1A, TRAPPC6A, NLRP10, MATK, CPXM1, CD302, EPOR, TNFSF10, PLA2G4A, APBA1, GSDMB, GABBR1, ECSCR, TMPRSS2, SV2A, PTPRS, ODAD2, MMP24, MAP6, ZNF143, PIK3AP1, RFLNB, COL11A1, TNNT1, RNF175, IFITM10, TMEM63C, ACSM3, SLC6A13, MMP11, KRTAP5-2, RARB, LOXL2, BEST1, EMC3, CROCC, RCN1, TMEM160, UNC93B1, AURKB, PIANP, DDR2, G0S2, RAB3D, STC1, MOXD1, FAM171A2, IL4R, ZNF461, GDF9, GDPD1, DUSP23, SPA17, ZSCAN16, CTSH, ZNF710, TMC8, TMEM231, SEMA4B, ZFP69, SERPINB5, ZNF705D, GMPR, CHGA, SHANK3, SLFN11, PREX2, GPD1L, SLC25A44, MT1X, DSC2, CREB5, CERKL, CCDC74A, BOC, CCL20, LGR4, SOWAHD, GATM, KLRG2, ALDH3A1, SPRED3, CLYBL, FMNL1, IFT140, ESPN, HR, SPTBN5, MKI67, ABCA13, VASH1, MPND, IRF7, CD4, PKDCC, SLC10A7, HPS6, CCNO, FAM110B, PCYOX1L, TRIM6, PRR18, MACROD1, CXXC4, ASPNAT, FAM110A, NAALADL2, PHLDB2, KRT75, LEFTY1, HMGA2, PCDHGB4, HSD17B14, CALCRL, CD163L1, ELAC1, OGFR, GPR27, COQ10A, NDE1, GALK1, TPSAB1, IQCJ-SCHIP1, BBS4, SLC33A2, LRRC17, MAGED4, SNAP91, OLAH, CUL9, RGPD2, LHX6, GARIN1B, GNAZ, DBNDD1, TNFRSF8, UNC5D, TRIM54, MATN2, SLC16A10, BPHL, ZNF488, DCUN1D3, FNDC10, DHODH, LRRC20, MIXL1, SERPINB8, ZMYM3, TMT1A, SHISA3, SYNGR3, FZD3, RNF19A, TEF, ABCC2, NRTN, SLC75A1, SCUBE3, NMU, GPR173, TBC1D16, PRIMA1, HOXA11, TPBGL, SPATC1L, RAB15, ATP6V1G2, HSD11B2, PCDHB13, CDX2, ASIC1, SLC40A1, B4GALNT4, BOK, TTPA, GLB1L2, ZNF483, IL2RG, LGR5, DLC1, TOP2A, SLC18A2, SLC26A8, GCLM, GPR155, RCN3, SLC1A7, GADD45G, ABCA3, ANKRD62, MRI1, SIM2, NUDT8, CHIC2, YPEL5, PTGER3, FTCD, CA12, PAPLN, ARHGAP31, PTPN3, GRID2IP, FZD5, ZNF804A, HYLS1, F7, MMP12, CTHRC1, NSUN7, FOSL1, EPM2AIP1, KLF12, RELB, AMDHD2, HMOX1, KBTBD3, TLE5, SLC35E4, TRIB3, KLHDC9, PIMREG, PI3, GCNT2, TNFRSF10C, GLT8D2, LRCH2, ADCK1, CD44, FGF21, TMEM94, TCP11L2, PCDHGB1, AKR1B10, ZNF69, PRELID2, CDKN1C, IL17RB, RASL11A, TENM4, CDYL2, MORN3, OTX1, PSMC1, GGACT, FAM219A, PPP1R3G, PXDN, ZFPM2, NME3, BCAN, BRD3OS, ZNF730, KRTAP2-3, NXPE3, AMBP, ASTN2, B4GALT2, WNT7B, KBTBD7, BACH1, PTPRB, RAB3IL1, MPPED2, TSSK3, ZNF484, PIK3R3, SLC14A1, INPP5J, PAQR5, RASSF4, FBXW10B, CDH3, PAPSS2, NCMAP, GRB7, POMC, SERPINF1, SMIM39, NOL4L, COQ8A, FAM131A, TMEM35A, ABHD14B, STEAP2, RASGEF1A, TKFC, CSPG4, DOK6, NINL, RTN2, GPC3, ICAM5, VGF, FSD1, HS6ST3, SLC47A2, SELENOP, SOX9, DCP1B, FBXO43, EFNB3, HEBP1, OSR2, DAAM2, ANXA3, ZNF285, GLA, RPL36A-HNRNPH2, LAMB1, ACADS, BMP8A, CXCL8, NR2F1, FGD1, RNF182, NPTX2, GATA4, MXI1, ADPRH, ANGPTL1, ST8SIA4, HTR1D, ITGA5, NTHL1, C1QTNF3, DIAPH3, CHGB, KBTBD11, CDH24, SLC26A9, JARID2, PCYT1A, SIGLEC15, GLDC, TMEM98, NOTCH3, ACKR2, NFIX, RRAD, CILP, SAMD9L, STON1, HSPH1, WNK2, WIPF3, CKB, IL22RA1, AKR1C3, CALHM2, NAA80, TRIM7, LRRK1, ARHGEF4, USP17L2, PLPPR3, MRAP2, NR1D1, CEP19, PRTN3, ST3GAL5, SLC67A1, LRRC75B, FRMPD3, DLX2, MAP2K6, SEMA3F, IER3, PRXL2A, RASA4, ACTBL2, CLBA1, CPM, FAXDC2, CES3, TPK1, P3H4, DCHS1, SEPTIN3, VCX3A, UBC, FLOT2, ZNF74, MEGF6, RILP, GNG4, P3H3, BACH2, TSPO, ZBTB18, ST6GALNAC4, THEM6, TST, MFSD2A, CLCNKB, GJB2, GPRIN2, DDC, ADGRL3, RAPGEF4, IL23A, KYAT1, NPR1, SPMIP4, NAP1L2, ARHGEF39, SALL2, CXXC5, S100A10, ACSF2, USP17L28, TRIM14, RALGDS, COXFA4L2, MT2A, NOD2, SALL1, CCDC62, PLBD1, IGFN1, PLCXD1, HILPDA, TRIM59, CCNA2, PSMC6, TFEB, BIK, VMAC, GDF1, FGF4, ZNF222, TCIRG1, DIRAS1, B3GNT9, RUMY1, LY96, AR, SLC16A12, GBE1, PCDHA12, CDC20, HOXA4, SRRM3, ZNF217, SLC9B2, FERRY3, RNF208, ATP2A3, ARC, RUMY4, E2F1, EGFL6, C1orf52, AREG, SPTY2D1, MOV10, PWWP3B, KDM2B, PCDHB5, ADGRA2, BMF, HRG, CELSR2, ADAP2, PTTG1, TTC28, PDK4, CUEDC1, PAQR7, ARHGEF25, CT45A2, DGKQ, NCALD, CFAP300, PDLIM3, ZNF501, LPAR3, ZNF362, UGT8, ZSCAN2, NRCAM, TUBB2B, SACK1D, LRRC32, ADAMTS14, RAB39A, FAM3B, BLACAT1, IQUB, ERRFI1, E2F5, ZNF799, TMCO6, C22orf23, UNC119, CLDN11, DUSP6, CASKIN1, PLA2G4F, C16orf46, HSPB8, VANGL1, RGS10, LIPE, SEC14L5, ASTL, KANK1, KCNQ4, RAB40B, SERPINE1, ZBTB12, SLC6A19, MUC6, BEND4, KRT17, EEF2KMT, FTH1, SOX4, SFN, PRR29, TAF11L11, TLL1, ZNF394, POLR3GL, MID1, PIK3IP1, PLRG1, NR1H4, KRT16, GREM1, ATP6V0A1, PBXIP1, COLGALT2, CLDN23, LRP3, NLRP4, TPO, CD24, FKBP1B, HMX2, OAF, PRKAR2B, F2RL2, SLC35B2, SEPTIN5, TTYH2, CDH16, DUSP4, ADGRF1, CCDC69, SPATA7, SYNDIG1, PTPN6, LEMD1, BCAS1, PAQR9, ARHGEF6, TCEA3, CR2, GAMT, IFI44L, MEIS1, NMNAT2, PARP10, TET1, PKD2L1, NDST2, ZNF705G, REPS2, STX11, NYNRIN, PBX1, NT5M, ATP8B1, ZNF23, LPCAT4, MAGEA2, SQSTM1, FRG2, TESC, C2orf72, H2BC11, PYGL, CACNB3, OPRK1, SULF2, ZNF396, GARIN4, PCDHB9, USH1C, PACSIN1, SKIL, STEAP3, DOK4, ANKRD33, FERMT2, DENND4B, PDGFRL, CERCAM, PCDHB16, ACTN2, SUGCT, MMP13, NEXMIF, JCAD, MAGED1, ZDHHC15, SNX16, PTGS2, TUT1, SCRN2
